Paper: PMC8403561
Gene lists read by software from the paper's tables and supplementary files (Rummagene). Names were converted to human gene symbols, whatever the organism studied; row order is not kept.

Column: ccid-14-1033.nxml--Gene_Name
Caption: with a significant difference (p < 0.05) in AD plasma EVs (Figure 3B and **Table 2**)  The Candidates for Differentially Expressed Proteins in Plasma EVs from AD PatientsACOX2HLA-CRPS6FBP2CYBBPRKCDPTPRCAPNRASSFPQRPL13AP3MT-ATP6RPL4TMX1TMEM109ATP5F1DMLECHNRNPMIGLV4-3TYMPST3GAL6LTA4HNBASLCATRHCERHAGST13LGALS9NAMPTCRPP0DOX4KPNB1QSOX1LCP2SYNCRIPATP6AP1DSTNPCNX1WDR37NHLRC2CKMT1B
Genes (37): LGALS9, WDR37, PCNX1, TMEM109, TMX1, CRP, FBP2, CYBB, NHLRC2, CKMT1B, SYNCRIP, NAMPT, LTA4H, ACOX2, PTPRCAP, MT-ATP6, LCAT, TYMP, NRAS, RHAG, RPS6, SFPQ, MLEC, ATP5F1D, ATP6AP1, DSTN, ST3GAL6, QSOX1, ST13, PRKCD, HLA-C, RHCE, LCP2, HNRNPM, KPNB1, NBAS, RPL4
